Paper: PMC6021530
Source: Rummagene, which extracts columns of genes from supplementary tables. Genes are given as human symbols even where the study used another organism, and not in the table's order.

Column: fphar-09-00657.nxml--Targets_in_canonical_Wnt_signaling
Caption: Table **1**  Oncogenic and tumor suppressor miRNAs targeting the components of canonical Wnt signaling pathways in the pathogenesis of HCCWnt1FZD7LRP6WIF-1DKK1, sFRP2BMI1β-cateninWWOX (β-catenin inhibitor)Target in Wnt signalingE-cadherin (CDH1)APCAXIN2AXIN2, GSK3ββ-TRCPTCF-4BCL9NLK2NLKRUNX3SOX4SOX7HDAC6MMP-2MMP-9c-MycCD44COX2cyclin D1IRS1- cyclin D1
Genes (17): APC AXIN2 BCL9 BMI1 CD44 FZD7 HDAC6 LRP6 MMP2 MMP9 MT-CO2 MYC NLK RUNX3 SOX4 SOX7 WIF1
